Paper: PMC11353135
Source: Rummagene, which extracts columns of genes from supplementary tables. Genes are given as human symbols even where the study used another organism, and not in the table's order.

Column: biomolecules-14-00908.nxml-Table_1-Target
Genes (7): TFRC, AMOT, TRIB2, HGS, HDAC1, YAP1, CHEK2

Column: biomolecules-14-00908.nxml-Table_2-Target
Genes (8): RAB10, YTHDF2, SLC7A11, FOXA2, SPOP, RACK1, SIX1, ZNF410
